Paper: PMC9340056
Source: Rummagene, which extracts columns of genes from supplementary tables. Genes are given as human symbols even where the study used another organism, and not in the table's order.

Column: pnas.2201208119.sd02.xlsx-siRNAs_for_screen-Dha2014Symbol
Genes (41): HSPA1B, IFIT5, ABCD3, TTC1, MAP4, PRRC1, COPB1, AMOT, ALDH1B1, STOML2, AIMP2, ANKHD1, NUP205, PUM1, ACADSB, COPA, DDX5, DIS3, RARS1, RPS3A, PCBP1, HK1, UPF1, PSMC5, RPL23, CHD4, NUDC, AHNAK, EIF3CL, FLNA, TAGLN2, PKN1, RAB39A, LRRC40, EIF4G2, PLK1, GSPT1, TTC4, TUBA1B, CCT8, UNC45A
